Paper: PMC11952303
Gene lists read by software from the paper's tables and supplementary files (Rummagene). Names were converted to human gene symbols, whatever the organism studied; row order is not kept.

Column: media-3.csv--exon_gene
Genes (10): CASP3 CRYBB3 SBF2 CEP290 NDUFAF7 ZMYND11 PKNOX1 DNAH9 ATR ESRP1
